Paper: PMC9036134 (part 6 of 32)
Gene lists read by software from the paper's tables and supplementary files (Rummagene). Names were converted to human gene symbols, whatever the organism studied; row order is not kept.

Column: mmc6.xlsx-TableS5-Unnamed_2
Caption: with increased granularity. We performed MEGENA on the transcriptomic data corresponding to each sex (**Tables S5**)  Table S5. Female ferrets: MEGENA network module composition, related to Figure 4
Genes (953): AAGAB, AASDH, AASDHPPT, ABCA4, ABCB10, ABHD17A, ABHD17C, ABHD4, ABI2, ABLIM2, ABTB1, ACADSB, ACER2, ACKR5, ACTA2, ACTC1, ACTG1, ACTN1, ACTN2, ADAMTS12, ADAMTS2, ADARB1, ADCK1, ADCY6, ADGRV1, ADI1, ADRA1D, ADRM1, AFDN, AGAP1, AGBL5, AHI1, AKAP12, AKAP6, AKIRIN2, ALDH1A3, ALG11, ALKBH6, AMD1, AMDHD1, AMIGO2, ANGPT1, ANGPTL4, ANKMY2, ANKRD29, ANKRD33B, ANKRD37, ANKRD46, APBA1, APBB2, APEX2, APPL1, ARFGEF2, ARHGAP10, ARHGAP18, ARHGAP28, ARHGEF12, ARHGEF25, ARHGEF28, ARL6IP5, ARMC8, ARMCX1, ARPC1B, ARRB1, ARSL, ART4, ASB17, ASB6, ASTE1, ATAD5, ATF5, ATG4A, ATG9B, ATP1B3, ATP2A3, ATP2C1, ATP6V1G1, ATP7B, ATPAF2, AVIL, AZIN2, B2M, BABAM2, BCAM, BCAT2, BCL2L10, BCR, BEND7, BLOC1S3, BLTP3B, BMAL1, BORCS8, BPNT2, BRPF3, BRSK2, BSG, BTBD19, BTK, BZW2, C12orf75, C16orf89, C1QTNF12, C1orf21, C8orf82, CACNA1D, CACNB4, CACNG6, CALCRL, CALD1, CALM2, CALY, CAMKK1, CAPN5, CAPN6, CARD6, CASK, CASP3, CASR, CATSPERG, CAV1, CAV2, CAVIN2, CBARP, CBLC, CCDC121, CCDC158, CCDC38, CCL14, CCN2, CCNG2, CCNK, CCNYL1, CCSAP, CD109, CD151, CD226, CD36, CD46, CD55, CD63, CD68, CD9, CD96, CDC42BPA, CDC42SE2, CDH5, CDK14, CDKAL1, CDS1, CDS2, CDYL2, CEBPA, CENPK, CEP152, CEP295NL, CETN2, CFAP251, CFL1, CFL2, CGNL1, CHCHD10, CHDH, CHERP, CHL1, CIMAP1D, CISD2, CITED1, CIZ1, CKAP5, CLEC1B, CLEC9A, CLIC4, CLPTM1, CLSTN1, CLU, CLYBL, CMIP, CNIH3, CNKSR3, CNOT10, CNOT3, CNST, COLGALT1, COLGALT2, CORIN, CORO1C, COX5B, COXFA4, CPB2, CRACD, CRIM1, CRPPA, CSRP1, CST3, CSTB, CTIF, CTSC, CUX1, CUZD1, CWC25, CYTH3, DAGLB, DAPK3, DAPP1, DBI, DCAF5, DCLRE1A, DCSTAMP, DDR2, DEGS1, DENND1B, DENND2B, DENND2C, DGKQ, DIMT1, DKK3, DNAAF5, DNAAF8, DNAAF9, DNAH11, DNAJC30, DNM1, DOCK5, DOK2, DOK3, DPYS, DRD2, DRG1, DRP2, DSP, DST, DSTN, DTNA, DUSP10, DUSP12, DYNC1I1, DYNLRB1, EBPL, ECE1, ECHDC3, ECM1, EDN1, EEF1A2, EFCAB3, EFHC2, EFNA5, EGF, EGLN3, EHBP1, EHD3, EHF, EI24, EIF4ENIF1, EMC3, EMC6, EML2, EMP1, ENPP6, EPDR1, EPM2A, EPN1, EPOR, ERBB3, ERBB4, ERCC8, ERI2, ESAM, ESRRA, ETFBKMT, ETNK2, ETV5, EVA1A, EVI5L, EXOC3, EXOC8, EYA2, F2, F2RL3, F5, F9, FADS1, FAM13C, FAM177A1, FANCD2, FANCF, FANCL, FARS2, FAT1, FAT2, FBLN1, FBLN2, FBN1, FBXO17, FBXO27, FBXO40, FBXO46, FBXO5, FBXO6, FBXW11, FBXW5, FBXW8, FEM1A, FERMT3, FEZ2, FGF1, FGFR1OP2, FHL1, FHOD1, FHOD3, FIGNL1, FLNA, FLT1, FMN1, FMO4, FNBP1L, FOXO3, FOXO4, FRAT2, FRK, FRMD7, FSCN2, GABARAPL1, GABBR2, GABRQ, GALNT1, GALR1, GAPVD1, GARNL3, GAS2L1, GAS2L3, GCHFR, GDE1, GDPD3, GFI1B, GGACT, GIPC3, GJA5, GJA9, GM2A, GMPR, GNAS, GNAZ, GNB5, GNG11, GNPDA1, GOLM1, GP1BA, GP1BB, GP6, GP9, GPAM, GPBAR1, GPM6B, GPRC5B, GPRIN2, GPX3, GRAP2, GRB2, GRID2IP, GSDMA, GSK3B, GSKIP, GSPT1, GTPBP1, GUCY1A1, GUCY1B1, H2AC18, H2AZ1, H2BC18, HABP4, HACD4, HDC, HEPHL1, HGS, HHLA2, HIPK2, HK1, HLF, HMG20B, HMGCS1, HMGN3, HOGA1, HOMER2, HPSE, HS3ST1, HSBP1, HSD17B14, HSD17B7, HSF1, HTR2A, HYDIN, IER5L, IFRD1, IFT20, IFTAP, IGF1, IGFBP7, IGSF8, IL17RB, ILDR2, ILK, INF2, INPP5A, INTS7, INVS, IQCK, IRAG1, IRAK1BP1, IRF2BPL, IRS2, ISCU, ITGA2B, ITGA6, ITGB1, ITGB1BP1, ITGB5, JAM3, KCNAB1, KCNAB3, KCNJ5, KCNK6, KCNMB1, KCTD12, KCTD2, KDR, KDSR, KIAA2013, KIF17, KIF18A, KIF26B, KIF2A, KIF3C, KLHL14, KLHL36, KLHL5, KLRB1, KLRG1, KREMEN1, KRT78, LAMA4, LAMC1, LAMTOR3, LENG1, LGALSL, LGR4, LIMK1, LIMS1, LIPT2, LPAR1, LRRC41, LRRC47, LRRC8B, LRRC8D, LRRFIP2, LSM10, LTB, LYL1, MAD2L2, MAF1, MAFK, MAML2, MAML3, MAP1A, MAP3K10, MAP3K19, MAPK6, MAPRE2, MAPRE3, MAST4, MASTL, MATN2, MBNL1, MCC, MCEMP1, MCFD2, MCMDC2, MCTP1, MED12L, MEIS1, METTL8, MFSD2B, MFSD6, MGAT1, MGST3, MICAL1, MICU3, MLLT10, MLLT3, MMEL1, MMP12, MMP19, MMRN1, MOB1A, MOB3C, MORN1, MOSPD1, MOSPD3, MPDZ, MPIG6B, MPL, MPRIP, MRPS12, MRPS28, MSL3, MTA3, MTFR1, MTHFD2L, MTM1, MTMR10, MTPN, MTSS1, MVD, MYL10, MYL6B, MYL9, MYLK, MYLK4, MYO1D, MYRIP, NADK2, NAGPA, NAIF1, NAP1L1, NAT9, NCBP2L, NCK2, NCKAP1, NCLN, NCMAP, NCOA7, NDFIP1, NECAB3, NFKBIB, NFYA, NHERF1, NHERF4, NIBAN2, NID2, NIM1K, NINL, NKD1, NOS3, NPAS4, NPEPPS, NQO2, NRN1, NSMAF, NSUN2, NT5C3B, NTM, NUAK1, NUB1, NUDT16, NUDT7, NXPE3, OCEL1, ORMDL3, OXR1, P2RX1, P2RY12, PAIP2, PAIP2B, PALS1, PARVB, PBX1, PCDH15, PCDH9, PCLO, PCYT1B, PDCD10, PDE3B, PDE5A, PDE6H, PDGFD, PDHX, PDLIM1, PDLIM7, PDSS2, PDXDC1, PEBP1, PECAM1, PEDS1, PEX12, PEX3, PFKFB2, PHF1, PHF14, PHF23, PHLDB2, PHYHIPL, PIEZO2, PIK3C2G, PIK3CB, PIK3R4, PIP4P2, PIPOX, PITPNM2, PKIA, PKP2, PLA2G5, PLCB4, PLCXD2, PLEK2, PLEKHA3, PLEKHM3, PLIN2, PLVAP, PLXNB3, POC1B, PODXL2, POFUT4, POLR1E, POU2F2, PPBP, PPCDC, PPFIA1, PPM1E, PPP1R14A, PPP1R16A, PPP1R3D, PPP6R3, PRDM7, PRIMPOL, PRKAA1, PRKAR1B, PRKCA, PRKD1, PRKG1, PROS1, PROSER2, PRPH2, PRPSAP1, PRRX2, PRTFDC1, PRXL2A, PSME3, PTCD3, PTGER1, PTGER3, PTGIR, PTGR1, PTGS1, PTP4A2, PTPRJ, PTPRR, PTRH1, PXDNL, PYGB, PYGM, QNG1, QSOX1, RAB11A, RAB11B, RAB27B, RAB38, RAB39B, RAB3GAP2, RAB40C, RABAC1, RABGAP1, RAD54B, RAF1, RALGPS1, RAMP1, RARB, RARRES2, RASA3, RASGRP2, RASSF9, RBFOX2, RBMX2, RBPMS2, RDH16, REEP2, REM1, REM2, REPS2, RFC1, RGR, RGS10, RGS18, RGS6, RHAG, RHOBTB1, RHOC, RILPL2, RNF7, ROBO1, RORB, RPP30, RPRD1A, RPS6KA4, RPTOR, RSU1, RTEL1, RTN2, RTN3, RTRAF, RUFY2, RXFP1, RYBP, RYR2, S100A6, SACK1H, SBSPON, SCAF1, SCAND1, SCARA3, SCD, SCG5, SCP2, SCRN1, SDC2, SDCCAG8, SDF4, SDHAF4, SEC14L5, SEC61G, SEMA5A, SERINC1, SERPINE2, SERPINF2, SERPINH1, SERPINI1, SETD3, SFXN5, SH3BGR, SH3BGRL2, SH3D19, SH3KBP1, SH3RF3, SIAE, SIPA1L2, SIRAL2, SLA, SLAIN2, SLC14A1, SLC17A3, SLC19A1, SLC20A2, SLC22A16, SLC24A3, SLC25A16, SLC25A26, SLC25A33, SLC30A9, SLC35B4, SLC35D1, SLC38A11, SLC39A10, SLC39A13, SLC40A1, SLC41A3, SLC44A1, SLC4A8, SLC66A2, SLC67A1, SLC6A4, SLC7A6OS, SLCO2A1, SLCO6A1, SLFN14, SLIT3, SLITRK1, SLITRK6, SLMAP, SMAD2, SMAGP, SMC1B, SMIM3, SMOX, SMTN, SNCAIP, SNX25, SNX32, SOD3, SORBS2, SORT1, SPAG9, SPHK2, SPIN1, SPNS3, SPRED3, SRGAP1, SRXN1, SSBP2, SSH1, ST3GAL3, ST6GALNAC6, ST7, STAC, STAMBP, STOM, STON2, STPG1, STRN4, STX18, STX2, STXBP4, STXBP5, STYK1, SUCNR1, SUSD1, SVIP, SYN1, SYNJ2, SYT16, SYTL4, TAC3, TACC1, TAL1, TANGO2, TAOK3, TAX1BP3, TBC1D22A, TBP, TBXA2R, TCEAL1, TCEANC2, TCF12, TCN2, TEK, TENM2, TESC, TFEB, TFPI, TGFB1, TGFB1I1, TGS1, THBS1, TICAM1, TIGD2, TIMELESS, TIMM8A, TIMP3, TJP2, TLL2, TLN1, TM4SF1, TM4SF5, TM6SF1, TMC1, TMEM139, TMEM163, TMEM196, TMEM222, TMEM242, TMEM259, TMEM40, TMEM42, TMEM45A, TMEM59, TMEM9B, TMTC4, TNFAIP1, TNFAIP8, TNNT2, TOLLIP, TOM1L2, TOR4A, TP53BP1, TPCN1, TPK1, TPM3, TPM4, TRAF3, TRAPPC5, TREML1, TRIM23, TRIP10, TRIR, TRPC6, TRPM1, TSC22D1, TSC22D4, TSEN15, TSPAN15, TSPAN32, TSPAN5, TSPAN7, TSPAN9, TTC27, TTC7A, TTC7B, TTLL7, TTN, TUBA8, TUBB1, TUBB2B, TUBD1, TUBGCP5, TUSC3, UBE2G2, UBE2V1, UBQLNL, UBXN2A, UNC45A, UPK1A, UROS, USO1, USP30, USP38, USP43, VCL, VEPH1, VIRMA, VNN1, VPREB3, VPS41, VPS50, VSIG1, VSIG10, VSIG2, VSTM2A, VWF, WBP1, WDR11, WDR13, WDR17, WDR49, WEE1, WIPI2, WNK4, XK, XPA, YBX3, YIF1B, YWHAH, ZBED4, ZBTB7A, ZCWPW2, ZDHHC19, ZDHHC24, ZDHHC4, ZER1, ZFAND2A, ZFAND3, ZFR2, ZNF275, ZNF326, ZNF384, ZNF398, ZNF445, ZNF454, ZNF511, ZNF512, ZNF526, ZNF646, ZNF772, ZNF787, ZNF789, ZSCAN18, ZYX

Column: mmc6.xlsx-TableS5-Unnamed_3
Caption: with increased granularity. We performed MEGENA on the transcriptomic data corresponding to each sex (**Tables S5**)  Table S5. Female ferrets: MEGENA network module composition, related to Figure 4
Genes (2127): AARS1, ABAT, ABCA2, ABCA5, ABCB8, ABCD3, ABCD4, ABCE1, ABHD10, ABHD11, ABHD12, ABHD17B, ABI1, ABL1, ABL2, ABLIM1, ABRAXAS2, ABT1, ACACA, ACACB, ACBD3, ACBD5, ACD, ACLY, ACOT6, ACOT8, ACP2, ACRV1, ACSL6, ACTL6A, ACTL7A, ACTMAP, ACTN4, ACTR5, ACVR2B, ADAM10, ADAM11, ADAM9, ADAMTS1, ADAMTS10, ADAMTS6, ADARB2, ADCY5, ADCY7, ADGRB2, ADGRG1, ADGRL2, ADNP, ADORA2B, ADPRM, AEBP2, AFAP1L2, AFF3, AGER, AGFG2, AGL, AGO3, AICDA, AK9, AKAP14, AKAP19, AKAP5, AKAP9, AKR7A2, ALCAM, ALDH7A1, ALDH9A1, ALG8, ALLC, ALMS1, ALOX15, ALPK2, ALPL, ALS2, AMACR, AMIGO3, AMN1, AMOT, AMOTL1, AMT, ANAPC1, ANAPC10, ANAPC7, ANGPTL1, ANK2, ANKAR, ANKIB1, ANKRD17, ANKRD28, ANKRD39, ANKRD44, ANKRD6, ANKRD65, ANKZF1, ANO9, AOC2, AP1B1, AP1G2, AP2S1, AP4B1, AP4M1, APAF1, APBB3, APCDD1, APLP1, APOLD1, APOOL, APPBP2, APTX, AQP11, AQR, AR, ARAF, ARFGAP2, ARFIP2, ARFRP1, ARHGAP12, ARHGAP20, ARHGAP24, ARHGAP32, ARHGAP35, ARHGEF10, ARHGEF15, ARHGEF19, ARHGEF26, ARHGEF3, ARHGEF4, ARHGEF5, ARHGEF6, ARID1B, ARID4B, ARID5B, ARIH2, ARK2N, ARL13B, ARL14EP, ARL2BP, ARL3, ARL4C, ARMC12, ARMC2, ARMC7, ARMCX5, ARMH1, ARPC5L, ARPP21, ARSI, ASB7, ASCC1, ASH1L, ASMTL, ASPG, ATAD2, ATAD2B, ATG2B, ATM, ATMIN, ATOSA, ATP11A, ATP1B1, ATP2B3, ATP5MC1, ATP8A1, ATRX, ATXN2L, AURKA, AUTS2, AXIN2, B3GAT2, B3GLCT, B3GNT5, B3GNT7, B4GALNT3, B4GALNT4, B4GALT4, B4GALT7, B4GAT1, BACH2, BAD, BAG5, BAIAP2L2, BAIAP3, BANK1, BAZ1B, BBOF1, BBX, BCAR3, BCL11A, BCL11B, BCL7A, BCO2, BCOR, BCORL1, BDP1, BEND5, BHLHE41, BICDL1, BIRC6, BLK, BLNK, BLTP2, BMF, BMP2, BMP4, BMPR1A, BMS1, BNIP2, BORCS5, BPIFC, BPTF, BRCA2, BRD8, BRF2, BRI3BP, BRIX1, BRMS1, BRWD1, BTAF1, BTBD3, BTLA, BZW1, C11orf42, C11orf65, C16orf46, C16orf95, C17orf75, C18orf54, C19orf47, C1GALT1, C1GALT1C1, C1orf159, C1orf54, C2CD3, C2orf42, C3AR1, C3orf49, C5, C6orf89, C9orf43, CA5B, CA9, CABLES1, CAD, CADPS2, CAGE1, CALML6, CALU, CAMK1D, CAMK2A, CAMK4, CAPN7, CAPS2, CARD11, CARMIL3, CASP2, CBLB, CBR3, CBY1, CC2D2A, CCDC136, CCDC138, CCDC14, CCDC142, CCDC149, CCDC163, CCDC171, CCDC181, CCDC25, CCDC28B, CCDC43, CCDC59, CCDC6, CCDC8, CCDC88C, CCDC9B, CCL21, CCND2, CCNH, CCR6, CCR7, CCS, CCT6B, CD19, CD1C, CD1E, CD2, CD200, CD22, CD247, CD27, CD28, CD2AP, CD34, CD38, CD3D, CD3E, CD3G, CD4, CD40, CD40LG, CD5, CD6, CD72, CD74, CD79A, CD79B, CD84, CD8A, CD8B, CD99, CDADC1, CDAN1, CDC37, CDC45, CDC50A, CDC5L, CDCA5, CDCA7L, CDK13, CDK18, CDKL4, CDKL5, CDON, CEBPG, CECR2, CEL, CELF1, CELSR1, CEMIP2, CENATAC, CENPC, CENPO, CENPT, CENPV, CEP192, CEP350, CEP41, CEP43, CEP68, CEP72, CEP76, CEP85, CEP97, CERK, CFAP119, CFAP54, CGRRF1, CHAC1, CHAC2, CHAMP1, CHCHD2, CHCHD7, CHD1L, CHD2, CHD3, CHD4, CHD6, CHD7, CHD8, CHD9, CHGA, CHIC2, CHM, CHMP7, CHRNA9, CHST10, CHST14, CHST2, CHST3, CHTOP, CIAO1, CIAO3, CIDEB, CIITA, CLCN4, CLDND2, CLEC12B, CLEC17A, CLIC6, CLIP2, CLIP3, CLIP4, CLN6, CLNK, CLNS1A, CLSTN3, CLTC, CMA1, CMTM8, CNBD2, CNOT2, CNOT4, CNOT9, CNR2, CNTNAP1, CNTNAP4, CNTNAP5, CNTRL, COBL, COG3, COIL, COL11A2, COL15A1, COL5A3, COL6A3, COPA, COQ8B, COQ9, COX18, COXFA4L2, CPNE8, CPSF3, CPSF7, CPT1A, CPT1C, CRCP, CREB5, CRIP2, CRLF1, CRLF3, CRLS1, CRTC1, CRY1, CRY2, CRYBG2, CSAD, CSGALNACT1, CSMD1, CSNK1G3, CSTF2, CTC1, CTCF, CTDSPL2, CTNNB1, CTNS, CTPS2, CTR9, CTSA, CTSF, CTSH, CTSW, CUL1, CUL9, CUX2, CWF19L1, CWH43, CXCR5, CYB561A3, CYB5B, CYB5D2, CYFIP2, CYP26B1, CYP2R1, CYP4V2, CYTH1, DAAM1, DAPL1, DCAF1, DCAF13, DCBLD1, DCDC1, DCLRE1B, DCLRE1C, DCTD, DDB1, DDI2, DDR1, DDX21, DDX27, DDX42, DDX47, DDX50, DDX52, DELE1, DENND10, DENND1C, DENND2D, DENND4C, DENND5B, DEPDC5, DERL3, DEUP1, DGCR2, DGKA, DGKD, DGKE, DGKZ, DHCR24, DHRS1, DHX30, DHX32, DHX9, DICER1, DIDO1, DIP2C, DIS3, DIS3L, DISC1, DIXDC1, DKC1, DKK1, DKKL1, DLAT, DLG1, DLG3, DLG5, DMPK, DNA2, DNAAF1, DNAH2, DNAH3, DNAH5, DNAH6, DNAJB13, DNAJC1, DNAJC16, DNAJC2, DNAJC27, DNAJC9, DNAL1, DNASE1, DNASE1L2, DNMBP, DOCK11, DOCK2, DOCK6, DOCK9, DOK4, DOP1A, DPF3, DPH1, DPH3, DPH6, DPH7, DRC1, DRC8, DSE, DSTYK, DTX1, DTX3, DUSP2, DUSP26, DUT, DYNC2H1, DYNC2I1, DZIP3, EAF2, ECD, ECE2, ECI2, EDA, EDC3, EDC4, EDEM3, EDRF1, EEF2K, EFEMP2, EFNA4, EFNB1, EFR3B, EGFL8, EGR1, EIF2AK3, EIF4E3, EIF4G1, EIF5B, ELAPOR1, ELK1, ELK3, ELL3, ELMOD3, ELOF1, ELOVL4, ELP1, EML3, EML4, ENGASE, ENO2, ENPP1, ENTPD5, ENTPD6, ENTPD7, EOMES, EPAS1, EPHX2, EPM2AIP1, EPS15L1, EPS8L3, ERBB2, ERCC2, ERCC3, ERCC4, ERCC6L2, ERICH1, ERMARD, ERO1B, ESCO1, ESCO2, ESF1, ESM1, ESR2, ESRP2, ESYT2, ETAA1, ETS1, EXOC5, EXOC6, EXOC7, EXOSC1, EXOSC2, EYA3, EZH1, F2R, FAABTP, FAM107B, FAM110A, FAM114A1, FAM161A, FAM161B, FAM168A, FAM81A, FAM91A1, FANCC, FANCG, FANCM, FARP1, FARP2, FASLG, FASTK, FASTKD2, FASTKD3, FBLN5, FBXL4, FBXO11, FBXO15, FBXO21, FBXO22, FBXO24, FBXO25, FBXO3, FBXO30, FBXO32, FBXO47, FBXW4, FBXW7, FCER2, FCMR, FCRL1, FCRL5, FCRLA, FDPS, FEM1B, FEN1, FER, FER1L5, FGD2, FGD6, FGF17, FGFR1, FHDC1, FHIP1B, FICD, FIP1L1, FITM2, FKBP11, FKBPL, FLNB, FLT3LG, FLT4, FLVCR1, FLYWCH1, FMNL3, FOLH1, FOXJ3, FOXN3, FOXO1, FOXP1, FRAS1, FRMD6, FSCN1, FSD1L, FST, FTO, FTSJ1, FXR2, FXYD2, FYN, FYRD1, FYTTD1, G2E3, G3BP1, GAB1, GALE, GALNT2, GALNT6, GAN, GART, GATA3, GATAD2B, GBGT1, GCN1, GCNT3, GCNT4, GDF9, GDPD5, GFI1, GFPT1, GGA2, GGCX, GIGYF2, GIT2, GJA1, GJA10, GLCCI1, GLE1, GLMN, GLS2, GLT8D1, GLYCTK, GMEB1, GNAL, GNB1L, GNE, GNLY, GNPNAT1, GOLGA5, GOLGA7, GOLGB1, GOLM2, GORASP1, GOT1L1, GPALPP1, GPANK1, GPATCH3, GPATCH4, GPC1, GPC3, GPD1L, GPM6A, GPN1, GPN2, GPR15, GPR157, GPR161, GPR171, GPR174, GPR180, GPR183, GPR19, GPR34, GPR52, GPR55, GPRASP2, GPRASP3, GPRIN3, GPSM2, GRAMD2B, GRB7, GRHL1, GRSF1, GSTM3, GTF2I, GTF3C2, GTF3C4, GTPBP10, GTPBP4, GUCY2C, GUF1, GZMB, GZMH, GZMK, HAAO, HACE1, HAPLN1, HARBI1, HASPIN, HAUS5, HCRTR1, HDAC10, HDAC9, HDLBP, HECTD1, HECTD4, HEG1, HELB, HEMK2, HERC1, HERC2, HERC4, HES1, HEXIM1, HEY2, HEYL, HHATL, HIC2, HIKESHI, HINFP, HINT3, HIP1R, HIRA, HIVEP2, HLA-DOA, HLA-DOB, HLA-DRA, HLCS, HMBOX1, HMG20A, HMGCL, HOMEZ, HOOK1, HPS4, HR, HRH2, HS3ST3B1, HSF2, HSPA13, HSPG2, HTR3B, HTRA1, HTT, HUWE1, HVCN1, HYAL2, HYKK, ICA1, ICA1L, ICE1, ICE2, ID3, IDUA, IFITM5, IFNLR1, IFT122, IFT140, IFT172, IFT38, IFT56, IGHMBP2, IKBIP, IKZF3, IL21R, IL2RB, IL2RG, IL6R, IL6ST, IL7R, ILF3, IMMP1L, ING4, INHBB, INKA2, INO80, INPP4B, INTS11, INTS6L, IPO11, IPO7, IQCB1, IQCC, IRAG2, ISOC1, ITCH, ITGA2, ITGA3, ITGB4, ITK, ITM2A, ITPR2, ITPR3, ITSN2, JADE3, JAKMIP2, JAM2, JCHAIN, JMJD7, JMY, JPH1, JUP, KANK1, KANSL1, KAT6B, KAT7, KAT8, KBTBD6, KCNA3, KCNC3, KCNH2, KCNH3, KCNMA1, KCNN2, KCNQ4, KCNQ5, KCTD1, KCTD10, KCTD14, KCTD15, KCTD3, KCTD9, KDM1B, KDM6A, KHK, KHNYN, KIAA1328, KIAA1549, KIAA1671, KIAA1958, KIF20B, KIF21B, KIF27, KIF5A, KIF7, KIFC3, KLHDC1, KLHL12, KLHL20, KLHL27, KLHL8, KLKB1, KLRD1, KMT2A, KMT2C, KMT2D, KNSTRN, KPNA1, KPNB1, KPTN, KRABD4, KRIT1, KRT80, KXD1, L2HGDH, L3MBTL1, LAMA3, LAMP3, LAMTOR1, LANCL1, LANCL2, LAPTM4B, LARGE2, LARP4, LARP4B, LARS1, LAX1, LBH, LCK, LDB1, LDLR, LECT2, LEF1, LEMD2, LEMD3, LENG8, LETM1, LGMN, LHX3, LIAS, LIMD1, LIN9, LIPF, LMAN1, LMAN1L, LMBRD2, LMO4, LNPEP, LONRF2, LOXL3, LPAR5, LPCAT1, LPCAT4, LPIN3, LRBA, LRCH3, LRGUK, LRIG2, LRP6, LRRC1, LRRC23, LRRC34, LRRC4, LRRC58, LSR, LSS, LTBP1, LUC7L, LURAP1, LYPD6B, LYSMD4, LYST, MACF1, MAD2L1, MAD2L1BP, MAF, MAN1C1, MAN2A1, MAN2A2, MAN2C1, MANEAL, MANF, MAP10, MAP2K1, MAP3K1, MAP3K12, MAP3K14, MAP3K5, MAP4K3, MAP4K5, MAP6D1, MAP7, MAP7D3, MAPK8IP2, MAPKAPK3, MAPKBP1, MARVELD2, MATCAP1, MB, MBD4, MBLAC2, MBNL3, MBTD1, MCCC1, MCF2L2, MCM3AP, MCM5, MCM8, MCOLN3, MDFIC, MDGA1, MDM4, MEAF6, MED1, MEF2C, MEGF11, MEIOC, MEPCE, METAP1D, METTL4, MFGE8, MGA, MGAT4A, MGAT5, MGRN1, MIEF1, MIGA1, MIGA2, MIMS1, MIOS, MIPEP, MIS18BP1, MKNK2, MLH1, MLNR, MMGT1, MMP11, MMP13, MMP14, MMP7, MNAT1, MNS1, MOB1B, MON1B, MON2, MORN3, MPPED2, MPZ, MREG, MRFAP1, MRGPRF, MRNIP, MROH5, MRPL52, MRPS33, MRPS9, MRTFB, MS4A1, MS4A10, MSC, MSH2, MSS51, MTCH2, MTCL2, MTERF1, MTERF2, MTHFD1L, MTHFSD, MTMR12, MTMR6, MTO1, MTOR, MTR, MTRFR, MTTP, MTX3, MUS81, MYB, MYBL2, MYBPC2, MYCBP2, MYCBPAP, MYCN, MYEF2, MYH14, MYO10, MYRFL, MZB1, N4BP2L1, NAA16, NAA40, NAB2, NABP1, NAPEPLD, NAPSA, NATD1, NAV2, NBAS, NBEA, NBEAL1, NCALD, NCAPH2, NCBP3, NCDN, NCKAP1L, NCKIPSD, NCOR2, NCR1, NCR3, NDC1, NDC80, NDRG2, NDST1, NDUFAF7, NDUFB11, NDUFS1, NECAB2, NECTIN2, NEDD4L, NEIL1, NEIL2, NEK9, NEMF, NEMP1, NEU1, NEXN, NF2, NFATC2, NFE2L3, NFKBID, NFRKB, NIBAN3, NIFK, NIPSNAP3B, NKAPD1, NKG7, NKIRAS1, NLE1, NMD3, NME9, NOC4L, NOL10, NOLC1, NOP2, NOP56, NOS2, NOX1, NPAS2, NPAT, NPHP1, NR1D1, NR4A3, NRP1, NRROS, NSD1, NSD3, NSUN3, NSUN4, NT5E, NTSR1, NUBP1, NUDT13, NUDT18, NUDT2, NUDT5, NUGGC, NUMA1, NUP107, NUP133, NUP155, NUP210, NUP35, NUP88, NXPH3, NXT1, NYAP1, NYNRIN, OCLN, ODAD1, ODF2, OGFOD2, OGT, OPHN1, ORMDL1, OSBP, OSBPL10, OSER1, OSGIN1, OTOG, OTUB2, OTUD3, OTUD6B, OTUD7B, OVCA2, OXSR1, P2RY10, P4HA2, PACC1, PACS1, PAFAH1B3, PALD1, PAN2, PAN3, PAPLN, PAQR3, PARD3, PARD6B, PARL, PARP16, PARS2, PASK, PATJ, PAWR, PAX5, PBK, PBX4, PCDHGA6, PCED1B, PCGF3, PCID2, PCMTD1, PCMTD2, PCOLCE2, PCSK5, PCYOX1L, PDCD4, PDCD7, PDE4C, PDE4D, PDE7A, PDE7B, PDHA1, PDK1, PDK4, PDP2, PDPR, PDRG1, PDSS1, PDZD9, PEA15, PEAK1, PEAR1, PEF1, PEG3, PEPD, PER2, PER3, PEX1, PEX11G, PFAS, PFN2, PGAP4, PGBD1, PGBD5, PGGT1B, PGM3, PGRMC2, PHAF1, PHC1, PHETA2, PHF19, PHF20, PHF3, PHKB, PHKG1, PHLDB1, PHLPP2, PHOSPHO2, PI4KA, PIANP, PIGA, PIGO, PIGX, PIK3C2B, PIK3R1, PIK3R3, PIKFYVE, PIP4K2B, PITPNB, PITPNC1, PKMYT1, PLA2G12A, PLAC8, PLAGL1, PLB1, PLCE1, PLCG1, PLCL1, PLEKHA1, PLEKHA2, PLEKHA4, PLEKHA5, PLEKHA8, PLEKHG1, PLXND1, PMEL, PMEPA1, PMFBP1, PMS1, PMS2, PNMA6A, PNMA8A, PNPLA3, POC1A, PODXL, POGZ, POLA1, POLE, POLE2, POLH, POLM, POLR2C, POLR2E, POLR3A, POLR3B, POLR3D, POLR3H, POMGNT1, POMK, POU2AF1, POU6F1, PPARA, PPARD, PPAT, PPCS, PPFIA4, PPIL4, PPM1K, PPP1CC, PPP1R10, PPP1R12B, PPP1R12C, PPP1R13B, PPP1R26, PPP2R3A, PPP2R3B, PPP2R3C, PPP3CB, PPWD1, PRCC, PRDM10, PRDM11, PRDM16, PRDX4, PRF1, PRICKLE1, PRKACB, PRKCE, PRKCG, PRKCH, PRKCQ, PRKD2, PRKD3, PRKDC, PRMT3, PRMT5, PRMT7, PROB1, PROM1, PROSER3, PROX1, PRPF38A, PRPF40A, PRPF40B, PRPF8, PRR14L, PRR29, PRRC2C, PRSS22, PRXL2B, PSAT1, PSKH1, PSMC2, PSMC3IP, PSMD1, PSMG1, PTCH1, PTGDR, PTOV1, PTPMT1, PTPN4, PTPN7, PTPRE, PTPRF, PTPRK, PTPRM, PTPRU, PUDP, PUM3, PURG, PUS7L, PVRIG, PWP1, PWWP2A, PXDN, PYGO2, QPCTL, QRICH1, QRSL1, QSOX2, QTRT2, R3HDM1, RAB11FIP5, RAB19, RAB30, RAB3A, RAD1, RAD18, RAD51, RAD51B, RAD54L2, RADIL, RAG1, RAG2, RAI1, RALGAPA1, RALGAPA2, RALGPS2, RANBP17, RANGRF, RAPGEF3, RAPGEF5, RAPGEFL1, RARRES1, RASA1, RASGRP1, RASGRP3, RASSF8, RAVER2, RBL1, RBM12B, RBM15, RBM18, RBM48, RBM4B, RBM6, RBMS1, RBPJ, RCAN3, RCC1, RCN3, RDH11, RDH13, RECK, RECQL5, REEP4, REL, RETN, REXO2, RFX3, RFX7, RGCC, RGS12, RGS16, RHOA, RHOH, RILPL1, RIMS3, RIN1, RINT1, RIOK2, RIPOR1, RITA1, RLIG1, RMDN2, RND3, RNF122, RNF125, RNF150, RNF17, RNF2, RNF214, RNF25, RNF26, RNF32, RNF4, RNGTT, RNLS, RNMT, RORC, RPA1, RPA2, RPAP3, RPF2, RPGR, RPH3A, RPP14, RPP21, RPP38, RPRD1B, RPUSD2, RRAD, RRAGB, RRAS2, RRP8, RS1, RSAD1, RSF1, RTCB, RTP1, RTTN, RUBCN, RUBCNL, RUNX1, RUNX1T1, RUSF1, RYK, S100A13, S100PBP, SAAL1, SACS, SAMD14, SAMD3, SAMM50, SAMTOR, SATB1, SBK1, SCAF4, SCAF8, SCARF1, SCIMP, SCLY, SCMH1, SCN2B, SCN4A, SCN4B, SCN8A, SCNN1A, SCYL3, SDC3, SDC4, SDK2, SEC22A, SEC22C, SEC31B, SECISBP2, SECISBP2L, SELENOW, SEMA4C, SEMA4F, SEMA4G, SEMA6A, SEMA6C, SEPTIN11, SEPTIN7, SEPTIN8, SERHL2, SERPINB9, SERPIND1, SERPINE3, SETBP1, SETD2, SETD4, SETD5, SETDB2, SETX, SFMBT2, SFT2D2, SFTPB, SFXN2, SFXN3, SGSM1, SH2D6, SH2D7, SH3BP5, SH3BP5L, SHD, SHF, SHMT2, SHROOM1, SIGIRR, SIGLECL1, SIK2, SKAP1, SKIC3, SLA2, SLAMF1, SLAMF6, SLAMF7, SLC10A1, SLC12A6, SLC15A2, SLC16A1, SLC16A10, SLC19A2, SLC20A1, SLC22A17, SLC22A3, SLC23A2, SLC24A5, SLC25A20, SLC25A30, SLC25A41, SLC25A5, SLC27A1, SLC27A4, SLC27A5, SLC29A4, SLC2A5, SLC35F2, SLC36A2, SLC38A1, SLC38A8, SLC39A14, SLC39A9, SLC41A2, SLC4A7, SLC4A9, SLC5A2, SLC5A6, SLC66A3, SLC6A13, SLC7A1, SLC9A7, SLC9A9, SLF2, SLX4, SMAD1, SMAD3, SMAD7, SMARCA2, SMARCAD1, SMARCB1, SMARCC1, SMARCC2, SMARCD1, SMARCD3, SMC1A, SMC3, SMC5, SMG1, SMG6, SMURF1, SMYD4, SMYD5, SNAP47, SNAPC3, SNAPC5, SNAPIN, SNN, SNRPA1, SNTB2, SNX12, SNX29, SNX30, SNX9, SOCS2, SOX13, SOX5, SP140, SP4, SPACA9, SPAG8, SPATA24, SPATA31G1, SPATA31H1, SPATA6L, SPATC1, SPATS2, SPECC1L, SPG7, SPICE1, SPMAP2, SPMAP2L, SPMIP3, SPN, SPNS2, SPON1, SPRY2, SPSB1, SPTAN1, SPTBN2, SPTBN4, SRD5A1, SRGAP3, SRP72, SRPK1, SRPRA, SRPRB, SRRM2, SS18L1, SSB, SSPN, SSTR4, ST3GAL1, ST6GAL1, STAMBPL1, STARD8, STAT4, STIL, STIM1, STK39, STK4, STRA6, STRBP, STRN, STX10, SUGCT, SUGP1, SUGP2, SULF2, SUMF2, SUPT20H, SUPT3H, SUPV3L1, SUSD2, SUV39H1, SUZ12, SV2C, SWAP70, SYDE1, SYMPK, SYN2, SYNE2, SYNE4, SYNGAP1, SYNGR1, SYNPO, SYTL2, SYVN1, SZT2, TAC1, TACR1, TAF5L, TAF9, TAFA3, TANC1, TANC2, TARBP2, TAS1R3, TASOR, TASOR2, TBC1D10B, TBC1D13, TBC1D17, TBC1D19, TBC1D4, TBC1D9, TBCB, TBCD, TBKBP1, TBL1XR1, TBX18, TBX21, TC2N, TCAP, TCEA1, TCEA3, TCERG1, TCF19, TCF20, TCF7, TCFL5, TCP11L1, TCTA, TCTN1, TDRD6, TDRD9, TDRKH, TEAD2, TECPR1, TERF2, TERT, TESPA1, TEX2, TEX30, TEX9, TFAM, TFAP4, TFRC, TGFBR2, TGM1, THADA, THAP10, THAP9, THEMIS, THG1L, THNSL1, THOC1, THOC3, THRB, THSD7B, TIAM1, TICRR, TIGIT, TIMCC, TIMM44, TIMM50, TJAP1, TJP3, TKTL1, TLE1, TLK1, TM9SF4, TMED10, TMEM123, TMEM126B, TMEM131, TMEM143, TMEM150A, TMEM17, TMEM171, TMEM184B, TMEM201, TMEM216, TMEM220, TMEM235, TMEM245, TMEM255B, TMEM278, TMEM41A, TMEM43, TMEM54, TMEM59L, TMEM64, TMEM8B, TMEM94, TMF1, TMLHE, TMPO, TNF, TNFRSF11A, TNFRSF13C, TNFRSF17, TNFRSF18, TNFRSF21, TNFRSF25, TNFRSF4, TNFSF4, TNFSF8, TNIK, TNIP2, TNK1, TNKS2, TNPO2, TNPO3, TNRC6A, TNRC6C, TNXB, TOB2, TOMM34, TOP2B, TOP3B, TOX, TP53BP2, TP53I11, TP53I3, TP53INP1, TP53TG5, TPP2, TPPP, TPR, TPRKB, TRA2B, TRAF4, TRAF5, TRAK1, TRAPPC1, TRAPPC3, TRAPPC8, TRAPPC9, TRAT1, TREH, TRERF1, TRH, TRIB2, TRIB3, TRIM32, TRIM39, TRIM45, TRIM59, TRIM62, TRIM65, TRIM68, TRIM7, TRIP11, TRIT1, TRMT11, TRMT2B, TRMT5, TRMT6, TRNAU1AP, TRPM7, TRRAP, TRUB2, TSACC, TSC1, TSEN54, TSHZ3, TSN, TSNARE1, TSPAN4, TSPAN6, TSPEAR, TSPYL2, TSPYL4, TSPYL5, TST, TTBK2, TTC12, TTC19, TTC28, TTC32, TTF1, TTF2, TTK, TTLL4, TTYH2, TUBGCP3, TWSG1, TXK, TXNDC12, TXNL4A, TYRO3, UBA1, UBAP2L, UBASH3A, UBE2E1, UBE2E2, UBE2N, UBE2Q2, UBE3C, UBFD1, UBL7, UCK1, UHMK1, UIMC1, ULK3, ULK4, UNC13C, UPF2, UPF3A, UQCC2, URB1, URI1, URM1, USP13, USP2, USP28, USP31, USP34, USP40, USP45, USP49, USP54, USP9X, UTP15, UTP25, UTRN, UXS1, VAMP1, VAV2, VCPKMT, VEGFA, VEGFC, VIM, VIPAS39, VMA12, VOPP1, VPS13B, VPS13D, VPS18, VPS28, VPS39, VPS52, VWA1, VWA7, VWA8, WAPL, WARS2, WBP11, WDFY4, WDPCP, WDR36, WDR54, WDR59, WDR64, WDR7, WDR72, WDR76, WDR82, WFDC3, WFS1, WHAMM, WNK3, WRAP53, WRN, WSCD2, WWC3, WWOX, XKRX, XPNPEP1, XPOT, XPR1, XRRA1, XXYLT1, XYLT2, YARS2, YIPF3, YJEFN3, YLPM1, ZAN, ZAP70, ZBTB10, ZBTB25, ZBTB32, ZBTB37, ZBTB38, ZBTB43, ZBTB5, ZC3H12D, ZC3H13, ZC3H6, ZC3H8, ZCCHC4, ZCCHC7, ZCCHC9, ZDHHC14, ZDHHC21, ZDHHC7, ZFAND1, ZFP14, ZFP36L1, ZFTA, ZFYVE9, ZKSCAN1, ZKSCAN8, ZMAT3, ZMYM1, ZMYM3, ZMYM4, ZMYM5, ZMYND12, ZMYND8, ZNF10, ZNF106, ZNF114, ZNF12, ZNF133, ZNF154, ZNF157, ZNF18, ZNF180, ZNF184, ZNF2, ZNF202, ZNF214, ZNF234, ZNF248, ZNF26, ZNF263, ZNF268, ZNF280B, ZNF280D, ZNF281, ZNF318, ZNF345, ZNF346, ZNF350, ZNF354C, ZNF365, ZNF385C, ZNF395, ZNF425, ZNF432, ZNF436, ZNF438, ZNF446, ZNF473, ZNF483, ZNF502, ZNF507, ZNF550, ZNF554, ZNF572, ZNF574, ZNF592, ZNF599, ZNF606, ZNF608, ZNF623, ZNF629, ZNF630, ZNF639, ZNF652, ZNF667, ZNF677, ZNF683, ZNF688, ZNF691, ZNF7, ZNF70, ZNF713, ZNF740, ZNF75A, ZNF770, ZNF783, ZNF790, ZNF793, ZNF8, ZNF800, ZNF831, ZNF84, ZSCAN16, ZSCAN21, ZSCAN30, ZSWIM1, ZSWIM3, ZXDC, ZYG11B, ZZEF1
